Gene lists read by software from the paper's tables and supplementary files (Rummagene). Names were converted to human gene symbols, whatever the organism studied; row order is not kept.

Genes (5): ALK GPT MYCN PHOX2B TERT
Column: 41598_2019_42107_MOESM10_ESM.xlsx-all_info_upsetplots-gen_ab
Caption: Supplemental table 9

Genes (16): ADGRE5 ALDH18A1 ARHGEF6 CASS4 CCL2 CCNB1IP1 ETS1 FAM13A HBEGF ITPRIPL1 LCP2 NPM1 OSMR TNFAIP3 TRAP1 ZFP36
Column: 41598_2019_42107_MOESM11_ESM.xlsx-unique_MYCN_as_effector_lincRNA-mRNA_genes
Caption: Supplemental table 10

Genes (18): ACSS1 ARHGEF6 BCL3 FCGRT IL4R KCNK6 LATS2 MAML2 MAPKAPK2 MVP NFKB1 NIBAN1 PFKFB2 RHBDF2 SH3RF3 SNX33 SYPL1 TGFBR2
Column: 41598_2019_42107_MOESM11_ESM.xlsx-unique_PHOX2B_as_effector_lincR-mRNA_genes
Caption: Supplemental table 10

Genes (355): ACKR1 ADAMTS1 ADGRA3 ADGRE5 AIF1 AKIRIN1 ALDH18A1 ANXA1 APBB1IP ARAP2 AREG ARHGAP15 ARHGAP45 ARHGDIB ARHGEF6 ARID5A ARID5B ARRDC2 ATF3 ATIC ATP2A3 B4GALT1 BCL3 BCL6 BHLHE40 BIN2 BIRC3 BTG2 C11orf96 C7 CARD11 CARD16 CASS4 CAVIN2 CCDC170 CCDC69 CCDC88B CCL14 CCL19 CCL2 CCN1 CCNB1IP1 CCND2 CCR4 CD2 CD247 CD3E CD40LG CD44 CD48 CD5 CD59 CD6 CD69 CD7 CD74 CD82 CD83 CD96 CEBPB CEBPD CETP CH25H CHEK1 CLEC10A CLEC2B CLEC9A CLNS1A COA4 COTL1 CPVL CREB3L4 CREM CSF1 CSRNP1 CST7 CTLA4 CXCL2 CXCR4 CYTIP DCUN1D5 DDX10 DEF6 DNASE1L3 DPH1 DPP4 DPP6 DUSP1 DUSP2 DUSP22 DUSP5 EBI3 EFHD2 EGR3 EI24 ELF1 EMP1 ERN1 ETS1 EVI2A F3 FAM107A FAM13A FARSB FCGRT FERMT3 FGD2 FGD3 FGL2 FILIP1L FLT3LG FMNL1 FOLR2 FOS FOSB FOSL1 FOSL2 FOXO1 FTH1 FXYD5 FYB1 GADD45B GMFG GNA15 GNG4 GPR132 GPR171 GPR183 GPR65 GPX3 GRAP2 GRK2 GSDMD GTF3C3 HAS2 HBEGF HCLS1 HCST HID1 HNRNPA1 HPDL HSF5 ICAM1 ICAM3 ICOS IDO1 IKZF1 IL10 IL10RA IL16 IL18RAP IL1B IL27RA IL2RA IL2RB IL2RG IL33 IL7R IRF4 IRF8 ISCU ITM2B ITPRIP ITPRIPL1 JAML JDP2 JUNB KIAA0513 KIAA1958 KLF2 KLF4 KLF6 KLHL23 KLHL36 KLRB1 LACTB LATS2 LCK LCP1 LCP2 LDHB LDLRAP1 LEF1 LMNA LRPPRC LRRN1 LTB MAFF MAFK MAL MAN1C1 MAP3K3 MAP3K8 MCL1 MICALL2 MMP19 MOB3C MPEG1 MTAP MTHFD2 MYCN MYLIP NCF4 NCKAP1L NCR3LG1 NEDD9 NETO2 NFATC1 NFATC2 NFKB2 NFKBIA NFKBIZ NOB1 NPC2 NPM1 NR4A1 NR4A2 NR4A3 NUAK2 NUCLEOLIN NUP35 NXF1 OLA1 OSBPL1A OSMR P2RY10 P2RY14 PAICS PBXIP1 PCED1B PER1 PHGDH PIK3IP1 PLA2G4A PLAAT4 PLEKHG4B PLEKHO2 PNRC1 PPAT PPP1R15A PRKCH PRR33 PSAT1 PTGDS PTGER4 PTGS2 PTPRC PUS7 RAB20 RAC2 RASAL3 RASGRP1 RASSF5 RGCC RGL1 RGS1 RGS18 RHOBTB3 RHOF RIPPLY2 RNF144B RNF19B RNF43 RPS24 RPS3 RPUSD4 RUNX3 S1PR1 SAMSN1 SDC3 SELENOP SELPLG SERPINB1 SERPINB9 SERTAD1 SGK1 SH2B3 SH2D1A SINHCAF SIPA1 SIRPA SKAP1 SLA SLA2 SLAMF1 SLC16A1 SLC22A3 SLC2A3 SLC9A9 SMAP2 SNAP23 SOCS1 SOCS3 SPIDR SPN SPRY1 SPSB1 SRGN ST3GAL1 STK17B STX11 SUSD6 SYNGR2 TACC1 TAGAP TAMALIN TANK TBC1D10A TC2N TCIM TENT5C TEX10 TEX15 TFAP4 TGFBR2 TGFBR3 THBD THBS1 THEMIS2 TIMD4 TIPARP TMA16 TMEM35B TMEM50A TMEM63A TMEM71 TMEM97 TMSB4X TNFAIP3 TNFRSF10A TNFRSF14 TNFRSF1B TNFSF8 TRAF1 TRAP1 TRAT1 TSC22D3 TSC22D4 TSPAN4 UGCG USP15 UST VAMP3 VAMP5 VCAM1 VSIR WAS WDR12 WWP1 YBX3 ZC3H12A ZDHHC18 ZFP36 ZFP36L1 ZFP36L2
Column: 41598_2019_42107_MOESM11_ESM.xlsx-all_MYCN_as_effector_lincRNAs-mRNA_genes
Caption: Supplemental table 10

Genes (230): A2M ABHD14B ABHD15 ABI3 ACSS1 ADAP2 ADGRE5 ADGRF5 ADPRH AGTRAP AHNAK ANXA11 ANXA6 APOBEC3C ARHGAP31 ARHGAP42 ARHGEF6 ARPC1B ARRDC2 ATP8B1 AXL B4GALT1 BCAM BCL3 BICD2 BTN3A2 BTN3A3 CALD1 CARD6 CASP10 CASP4 CASP7 CAT CAV2 CAVIN1 CBX1 CCND2 CD302 CRTAP CSF1 DDX60 DIPK2B DNASE2 EHD2 EHD4 ELF1 ELK3 ELMO1 ENG EPHA2 ETS1 ETV6 FAM120A FCGRT FMO4 FZD4 GBP2 GIPC3 GIT2 GPC2 GPR137B GSDMD GYG1 HACD4 HEXB HFE HHEX ICOSLG IFITM3 IGFBP4 IGFBP7 IL4R IL6R IRAK3 ITGA5 ITPRIPL2 KCNK6 KDM1A KIF1C LAMB2 LATS2 LCP2 LIMA1 LIMS2 LPAR6 LRP10 LTBR LYN MALL MAML2 MAPKAPK2 MBOAT1 MFGE8 MGAT1 MGLL MLKL MMRN2 MPRIP MR1 MVB12A MVP MYH9 MYL12A MYLK MYO1E NBPF14 NECTIN2 NET1 NFIA NFIC NFKB1 NFKB2 NHERF2 NIBAN1 NMI NOS3 NOTCH1 NOTCH2 NRROS OAF OLFML1 OSTF1 PALM2AKAP2 PARP14 PDGFRB PDLIM1 PEAR1 PECAM1 PFKFB2 PHLDB2 PICALM PIEZO1 PLIN3 PLPP3 PLS3 PML PPP2R5A PRSS23 PTPN14 RAB29 RAB31 RASSF3 RGL1 RHBDF2 RHOJ RILPL2 RIN3 RNASET2 RRAS RRBP1 RREB1 S100A16 S1PR1 SASH1 SAT1 SCARF1 SESTD1 SH2B3 SH3BGRL SH3RF3 SH3TC1 SLC43A1 SLC44A2 SMIM10 SNAP23 SNX33 SORBS3 SP100 SQOR SSBP3 STAB1 STARD8 STAT6 STING1 STK3 STMN1 STOM SUCLG2 SUSD6 SYDE1 SYNJ2 SYNPO SYPL1 TBC1D2B TCF7L1 TCIRG1 TENT5A TFPI TGFB1 TGFBR2 TGIF1 TLN1 TLR2 TM4SF1 TMBIM1 TMEM109 TMEM204 TMEM35B TMEM47 TMEM63A TMSB15B TNFRSF14 TNFRSF1A TNFSF10 TPD52L2 TPP1 TRAM1 TRAM2 TRIM14 TRIM21 TRIM22 TRIM34 TRIM38 TRIM5 TRIM56 TRIP6 UBA7 VASP VCL VEGFC VSIR WHAMM WWTR1 XRCC5 YAP1 YBX3 ZBTB7B ZC3H12A ZFP36L1 ZFYVE21
Column: 41598_2019_42107_MOESM11_ESM.xlsx-all_PHOX2B_as_effector_lincRNAs-mRNA_genes
Caption: Supplemental table 10

Genes (18): ABCA12 ABCD2 AOPEP CHAT CHRM3 DUSP4 FGF14 GALR1 ISLR2 KIF21A POPDC1 PPEF1 PRSS12 RET SHC3 SNX7 SPRED2 SPRED3
Column: 41598_2019_42107_MOESM5_ESM.xlsx-DEgenes_ALK_after_robust_analys-ENSG; 41598_2019_42107_MOESM5_ESM.xlsx-DEgenes_ALK_after_robust_analys-Symbol
Caption: Supplemental table 4

Genes (102): ACAT1 AKAP10 ALDH3A2 ANKFY1 ARRB2 ATPAF2 C1QBP CENPV CNTROB COPS3 COX10 CPNE8 CREB5 CRK CTDNEP1 DERL2 DHX33 DNAH3 DOC2B DRC3 EIF1AD EIF4A1 ELAC2 ELP5 EPN2 EYA4 FXR2 GABARAP GID4 GLOD4 GPS2 H2BC8 IL15 INPP5K LLGL1 LRRC46 LRRC75A LTO1 MAP2K4 MAP3K4 MAPK7 MED9 METTL16 MIEF2 MINK1 MPDU1 MPRIP MRM3 MYBBP1A MYH10 MYH6 NCBP3 NCOR1 NDEL1 NEURL4 NT5M NUP88 PAFAH1B1 PCDHGA4 PELP1 PEMT PIRT PITPNA PRPF8 PRPSAP2 PTPRO PTS QTMAN RABEP1 RAI1 RARS2 RNF167 RPA1 RPAIN SAT2 SCO1 SGSM2 SLC25A11 SMG6 SNX14 SPAG7 SRR STX8 THSD7A TIMM22 TOM1L2 TOP3A TRAPPC1 TRPV1 TSR1 TTC19 ULK2 USP22 VAMP2 VPS53 WSB1 YWHAE ZNF286A ZNF624 ZNF652 ZSWIM7 ZZEF1
Column: 41598_2019_42107_MOESM3_ESM.xlsx-DEgenes_after_robust_analysis-ENSG
Caption: Supplemental table 2

Genes (102): ABR ACAT1 AKAP10 ALDH3A2 ANKFY1 ARRB2 ATPAF2 C1QBP CENPV CNTROB COPS3 COX10 CPNE8 CREB5 CRK CTDNEP1 DERL2 DHX33 DNAH3 DOC2B DRC3 EIF1AD EIF4A1 ELAC2 ELP5 EPN2 EYA4 FXR2 GABARAP GID4 GLOD4 GPS2 IL15 INPP5K LLGL1 LRRC46 LRRC75A LTO1 MAP2K4 MAP3K4 MAPK7 MED9 METTL16 MIEF2 MINK1 MPDU1 MPRIP MRM3 MYBBP1A MYH10 MYH6 NCBP3 NCOR1 NDEL1 NEURL4 NT5M NUP88 PAFAH1B1 PCDHGA4 PELP1 PEMT PIRT PITPNA PRPF8 PRPSAP2 PTPRO PTS QTMAN RABEP1 RAI1 RARS2 RNF167 RPA1 RPAIN SAT2 SCO1 SGSM2 SLC25A11 SMG6 SNX14 SPAG7 SRR STX8 THSD7A TIMM22 TOM1L2 TOP3A TRAPPC1 TRPV1 TSR1 TTC19 ULK2 USP22 VAMP2 VPS53 WSB1 YWHAE ZNF286A ZNF624 ZNF652 ZSWIM7 ZZEF1
Column: 41598_2019_42107_MOESM3_ESM.xlsx-DEgenes_after_robust_analysis-Symbol
Caption: Supplemental table 2

Paper: PMC6451017
